Paper: PMC5131358
Source: Rummagene, which extracts columns of genes from supplementary tables. Genes are given as human symbols even where the study used another organism, and not in the table's order.

Column: srep37842-s2.xls-diffexp_0_1FA-Unnamed_1
Caption: Supplementary Dataset S3
Genes (173): ANKRD44, ARMH4, GSTCD, BGN, RORC, ALDH3B2, PRND, SEZ6L, DNASE1, OAS2, ELL, SLX4, HSD17B3, ERICH1, FAM199X, MED12, PAX8, NUMA1, SNCB, CELSR1, IL12RB1, MOGAT3, FSIP2, CCNL2, CNGB1, SLC17A9, SLC22A23, CLEC11A, GALNT15, PAFAH1B2, ALPI, AGPAT3, STYK1, NPAS3, TRPC4AP, KIF6, DLL3, ZNF493, HCN4, FGF7, FBXW2, RBP5, CLN6, METTL17, DCLK3, MS4A15, CAPZB, QRICH2, BCL11A, ATP13A4, MAOB, SH3GLB2, FAM170B, C2orf80, STXBP5L, MACC1, MYLK2, NR6A1, SYT7, SPPL2B, CRX, BKGD, SLC6A15, TTC39A, CIRBP, ZNF507, PLEKHG2, KCNG2, MRPL35, GYPE, CFLAR, COPS4, APBB1IP, REM1, TSC22D4, ZSWIM8, KMO, MTAP, SYNGR1, IL24, CNNM3, GATM, KLK7, ANKRD13D, SLC34A2, ATMIN, CDHR1, ICA1L, CDH11, IL31RA, CELA3A, BMPR2, PIDD1, ZSCAN18, VSIG1, KREMEN1, MROH7, ZNF709, LSAMP, SULF2, HID1, ROBO4, FETUB, GPR18, ST6GALNAC4, FGF1, PTPRF, NUTM1, SLC5A10, SCTR, MSANTD4, TEPSIN, MYH3, HBB, DUOX1, CPN2, CNTD1, TRIM44, SMG7, CAMK4, VPS53, ALB, LAT, RBM26, FBLIM1, PNMT, BRWD1, KMT2B, MLLT6, CYP3A43, HMX1, HBE1, SRRM2, CA5B, TFAP2A, MASP1, TTLL7, PGM5, SMLR1, FAAP20, MFNG, MSH4, FOXP2, GARIN2, CA12, MEI1, KCNB1, HDAC10, BANF2, LIN37, RGS4, PLIN4, C20orf96, HSD17B12, RCVRN, NOD1, CLEC4C, KLHL6, TTYH1, GPAT4, KLRB1, PPP1R3C, CNTFR, MYO7B, ATAT1, TEX13A, MYO7A, KCND2, DCT, CCDC30, NOL6, PAGE4, RORB

Column: srep37842-s2.xls-diffexp_0_1FA_FC2-Unnamed_1
Caption: Supplementary Dataset S3
Genes (79): PRND, GYPE, SH3GLB2, DUOX1, AGPAT3, CAPZB, ALDH3B2, KCND2, FAM170B, MEI1, FETUB, GSTCD, TEX13A, CELSR1, RORC, RBM26, ST6GALNAC4, PNMT, SLC22A23, SLX4, KMT2B, MED12, FAAP20, CAMK4, KLRB1, HCN4, SMLR1, CRX, MACC1, CFLAR, KLK7, NPAS3, APBB1IP, CPN2, FSIP2, CNGB1, HMX1, CLEC4C, KIF6, GARIN2, PPP1R3C, ROBO4, CDHR1, SLC34A2, SPPL2B, CLN6, ODF1, CYP3A43, GPR18, NUMA1, ATP13A4, ANKRD44, HBE1, GALNT15, PAFAH1B2, KCNB1, RCVRN, TTLL7, ZNF709, ZSWIM8, GATM, LSAMP, SEZ6L, KLHL6, BKGD, DCT, MSH4, CCDC30, PLEKHH3, DCLK3, KCNG2, ZNF507, VPS53, MOGAT3, IL31RA, CNTFR, MROH7, PLEKHG2, ZNF493

Column: srep37842-s2.xls-diffexp_0_5FA-Unnamed_1
Caption: Supplementary Dataset S3
Genes (219): NEK4, CLN8, RBBP8NL, NETO1, EPHB1, SPEN, DDX59, LRRC4C, LPIN2, MTREX, PCBP3, CLCN2, PCDHGA1, TRPC4AP, INSRR, GIPC2, ZNF800, LAMA3, NOTCH4, PLCG1, DLC1, KIDINS220, MBP, AKAP4, HSPB6, NR6A1, NDST3, EFS, COMMD10, LRRC74A, DSG1, PIK3R6, MYH4, SCD5, RANBP9, ABCD3, ATG16L2, ATP4B, DNAH7, SUN3, HPGDS, TBX5, KRTAP4-5, SREK1, MUC4, CARD16, FLT1, RHOJ, HIVEP3, DCLK2, CES4A, EPHA10, FUT3, LPA, TMTC1, NCOA7, FGF7, KRTAP4-7, BPIFB6, CDHR3, KCNIP1, ADCY10, SETD5, TPPP, LAG3, DOP1A, SH2D3C, CARHSP1, RHO, PDE8B, CBL, TPM4, TREML1, IL18BP, MYORG, ZNF154, HOMER3, FSHR, MMP12, CDH26, KIF6, LPIN1, ACSBG2, ARHGEF28, PODNL1, TBX1, AMBRA1, SLC37A4, CCDC124, GTF3C4, ATOH1, PTGER3, RIMS2, CFAP91, SOX5, SNX32, TNFRSF25, NLRP12, BLTP1, PRLR, LINGO3, MYO3B, C9orf85, SLC25A34, ARL10, ACTG2, SLC43A3, KLRB1, BAALC, SLC28A1, RAB11FIP3, CDH11, ST3GAL3, SOX6, FBXL8, SARDH, ZNF507, ZNF226, TRO, PAX9, ANAPC11, SLC60A1, MYLK, TMEM134, CC2D2A, M1AP, TAB3, TPH1, UROC1, NR0B2, CELF1, OTX1, A2M, PRDM5, SNTG2, CCDC57, PLEKHG6, DYNC1H1, CD22, ESR1, TLL1, HOXD10, ZDHHC21, DDO, EVI5L, TCP10L, SPEF2, SCRT1, PPP3R2, BKGD, PCP4L1, C2CD4A, LMCD1, TCERG1L, HIC1, TNS1, THY1, OR10H1, GLIS1, ATP2C2, FKBP1A, CDKN1C, SESN3, RORC, CFAP276, TAS2R38, SLC6A4, TSSK4, KCNJ5, RNF34, HNRNPM, SLFN12, ELAPOR1, ZC3H7B, ABCB1, MELTF, VSX1, NECTIN1, MIA3, CELSR1, SLC33A1, HES6, TLX2, SSX1, AFF3, PDE4A, MXRA8, TMEM102, CIDEA, KY, ARG1, GALNT18, ALPI, KRABD2, MC5R, WFDC10A, SPN, LIG4, NFIX, KANSL3, DICER1, SLC9A7, XPNPEP3, ST6GALNAC4, SRPK3, COL13A1, TESPA1, H2AC16, HKDC1, GARNL3, MGST3, N4BP2L1, MTCL2, TSR1, B3GALNT2, CLEC12A, SEMA5A, CTTN, GIT2

Column: srep37842-s2.xls-diffexp_0_5FA_FC2-Unnamed_1
Caption: Supplementary Dataset S3
Genes (102): HIVEP3, ABCB1, XPNPEP3, AKAP4, DYNC1H1, KRABD2, ST3GAL3, INSRR, ADCY10, CARHSP1, VSX1, TNS1, ATP4B, NETO1, CC2D2A, SLC60A1, TAS2R38, TAB3, C2CD4A, ZNF507, SREK1, ALPI, SLC25A34, SLC28A1, HES6, CARD16, ELAPOR1, GIT2, THY1, NECTIN1, TCERG1L, PRLR, PDE4A, NOTCH4, KCNJ5, RORC, CELSR1, HIC1, ATP2C2, CCDC57, GALNT18, SOX5, CLEC12A, BPIFB6, SSX1, STAP1, COMMD10, COL13A1, TESPA1, NEK4, LAMA3, PIK3R6, LPA, ATOH1, TCP10L, KRTAP4-7, GLIS1, FSHR, OTX1, N4BP2L1, B3GALNT2, ARHGEF28, SPEN, AFF3, SLC6A4, AMBRA1, ARL10, TLL1, PPP3R2, NFIX, MTREX, RHOJ, MXRA8, CD22, SARDH, SCRT1, SH2D3C, KCNIP1, MELTF, SLFN12, MARVELD1, MMP12, FBXL8, TBX5, ESR1, KIF6, HPGDS, ZNF226, KLRB1, FUT3, SUN3, TSSK4, LRRC4C, BKGD, ST6GALNAC4, ARG1, EFS, PTGER3, SPEF2, CLEC7A, C9orf85, HOXD10

Column: srep37842-s2.xls-common_diffexp-Unnamed_1
Caption: Supplementary Dataset S3
Genes (9): FGF7, ST6GALNAC4, BKGD, CELSR1, KLRB1, KIF6, ZNF507, TRPC4AP, RORC
